Source: Rummagene, which extracts columns of genes from supplementary tables. Genes are given as human symbols even where the study used another organism, and not in the table's order.

Genes (16): AGA AGT ATM DOCK11 GAA GCA GCG GGCT GGT1 GLS GLYAT GUCY2C ITGA2B MPG QPCT SERPINA1
Column: pone.0096259.s004.docx-0-Unnamed_1
Caption: (GenBank accession no. AF013170.1) was taken for codon optimization by DNAWorks (v3.2.2) software [36] (**Table S1**)  Codon usage table.(DOCX)  Click here for additional data file

Paper: PMC4014495
